Paper: PMC12688165
Gene lists read by software from the paper's tables and supplementary files (Rummagene). Names were converted to human gene symbols, whatever the organism studied; row order is not kept.

Column: MOL2-19-3769-s001.xlsx-Table_S5-SYMBOL
Genes (890): ABCA4 ABCB1 ABHD12 ABLIM2 ABLIM3 ACE ACSM1 ACY1 ADAM11 ADAM28 ADAM29 ADCY2 ADCY8 ADGRB1 ADGRB3 ADGRG5 ADGRV1 AHNAK AHNAK2 AJUBA AKIRIN1 AKTIP ALB ALDH5A1 ALDOA ALPK2 ALS2CL AMER1 AMY1C ANG ANK3 ANKRD13A ANKRD26 ANKRD36C ANKS1B ANKS3 AP1G1 AP1S1 AP3B2 AP4M1 APC APEX1 API5 APLF APLNR APMAP APOB APTX AR ARFIP2 ARHGAP15 ARHGAP19 ARHGAP23 ARHGAP26 ARHGAP29 ARHGAP32 ARHGAP33 ARHGAP45 ARHGDIA ARHGEF7 ARID1B ARID2 ARPC3 ART5 ASB12 ASPG ASPH ASXL1 ATAD2 ATG4A ATIC ATOH8 ATP13A5 ATP1A3 ATP2B3 ATP6V0A2 ATP6V1B2 AVPR1A AXIN1 BACC1 BAIAP2 BATF2 BAZ2B BCAR3 BCAS1 BCKDK BCL6 BCOR BCORL1 BDH1 BICDL2 BMP7 BMP8B BMS1 BORA BRPF3 BRSK1 BST1 BTBD2 C11orf96 C1QTNF4 C1QTNF5 C1orf105 C2CD4A C6orf132 CAAP1 CABIN1 CABYR CACNA1D CACNA1F CACNA1G CACNG7 CADPS CALML3 CANX CAPRIN2 CARD14 CARNS1 CASP8 CBARP CC2D1A CCDC102A CCDC146 CCDC15 CCDC160 CCDC171 CCNE2 CCNI2 CCR9 CCT8 CD22 CD300LD CD58 CDA CDC34 CDC7 CDK8 CDKN2A CENPE CEP152 CFAP44 CFAP47 CFAP57 CFH CFHR5 CHADL CHD9 CHERP CHGA CHST13 CIMAP2 CLCA2 CLCN7 CLDN3 CLNK CLRN1 CLSPN CMAS CMPK1 CNDP1 CNGB3 CNIH1 CNKSR2 CNOT6 CNTN2 CNTN6 CNTNAP4 CNTNAP5 COG8 COL11A1 COL13A1 COL17A1 COL21A1 COL4A1 COL4A3 CPA5 CPA6 CPAMD8 CPEB2 CPN1 CPPED1 CPSF1 CPT1B CRYBG3 CSMD1 CSMD2 CSMD3 CSNK1A1 CTCF CTNNA2 CTNND2 CUL9 CUX2 CWC22 CWC25 CYFIP2 CYP2B6 CYP2C8 CYP4F22 DACH1 DACT1 DAGLA DAPK3 DAZAP1 DCAF6 DCHS1 DCHS2 DDIAS DDR1 DDX6 DEFB125 DENND1A DENND2A DGKI DHTKD1 DLG2 DLGAP3 DMBT1 DMXL1 DNAAF5 DNAAF8 DNAH1 DNAH11 DNAH12 DNAH5 DNAH6 DNAH7 DNAH9 DNTTIP1 DOCK1 DOCK9 DOK5 DOK6 DOP1A DORIP1 DPP6 DPYD DUSP10 DUSP19 DYNLT4 DYRK4 E2F1 ECD EEA1 EEIG1 EFNB2 EIF2AK4 ELL ENPP1 ENPP4 ENTREP2 EP300 EP400 EPHA5 EPX ERC2 EVPLL EVX1 EXOC3 EXOSC10 EXOSC4 EYS F13B FA2H FAM13B FAM178B FAM89B FASN FASTKD5 FAT1 FAT2 FAT3 FBXO11 FBXW7 FCGR3A FER1L6 FERMT2 FGD5 FGFR4 FIG4 FLAD1 FLRT2 FMN2 FMNL2 FNDC3A FNTB FOXD2 FOXF1 FRAS1 FRMPD2 FSCN1 FSCN3 FSIP2 FUT6 FUT8 FYB1 FZD4 GABRA5 GABRG2 GATAD2A GATD1 GCC2 GDF5 GEMIN5 GFAP GFM2 GFPT2 GIGYF1 GIMAP5 GNG7 GORASP2 GPATCH8 GPR27 GPR31 GPR35 GPSM2 GRAMD1B GREB1L GRHL1 GRHL2 GRIN2A GRM5 GUSB H2AC13 HBA2 HCN3 HCRTR2 HELB HERC2 HGS HIF3A HLA-A HLA-B HMCN1 HMG20B HMGB4 HNRNPH2 HOMER2 HOOK3 HOXD11 HPS4 HSPG2 HTRA2 HUWE1 HYCC2 ICAM5 ICE2 IFT80 IGFN1 IGSF1 IK IL15RA IL2RG IL7R IMPG1 INHBB INSM2 IPO5 IQCB1 IRS2 IRX1 ITGA7 ITGAD ITPR1 JUN JUNB KALRN KANSL1 KAT5 KATNIP KBTBD12 KCND3 KCNH7 KCNQ1 KDM4B KDM4C KHDRBS2 KIAA1217 KIAA1549 KIFC2 KMT2B KMT2D KNDC1 KNTC1 KRT16 KRT72 KRTAP6-1 L2HGDH LAMA1 LAMA5 LAMTOR1 LANCL2 LCAT LCLAT1 LETM2 LGALS3BP LHX3 LILRA2 LIMK1 LMTK1 LPL LPO LRFN5 LRP1 LRP2 LRRC47 LRRC4B LRRC7 LRRC9 LRRN4 LRRTM4 LRTM3 LTF LYST M1AP MADCAM1 MALRD1 MAML3 MAP1A MAP2 MAP2K4 MAP3K10 MAP3K3 MAPK15 MAPK8IP1 MBL2 MCTP1 MFSD1 MICAL1 MICU3 MID1 MKI67 MLXIPL MMP17 MMP19 MMP21 MORC1 MPPE1 MPZL2 MRI1 MROH2B MROH8 MRPS27 MSL2 MT-ATP6 MT-ATP8 MT-CO1 MT-CO2 MT-CO3 MT-CYB MT-ND2 MT-ND3 MT-ND4 MT-ND5 MTRR MUC19 MYBPC2 MYC MYH11 MYH7B MYH8 MYO7A MYO7B MYO9A MYO9B MYOG NAP1L1 NAP1L3 NAPG NAT2 NAV1 NAV2 NAXE NBPF1 NBR1 NCAN NCAPH2 NCBP3 NCCRP1 NCEH1 NCKIPSD NCOA2 NCOR1 NCOR2 NEK9 NELFCD NFE2L2 NISCH NKX2-1 NKX6-1 NLRC5 NLRP4 NOTCH1 NOTCH2 NOTCH3 NPAS1 NPAS3 NPHP4 NPM1 NPRL2 NPSR1 NRG1 NRIP1 NRXN1 NRXN3 NSD1 NT5C1A NT5C2 NUAK1 OCLN OPLAH OR10AC1 OR10G6 OR1G1 OR1L4 OR1S2 OR2G2 OR2M3 OR2T6 OR3A2 OR4C11 OR4C46 OR4K17 OR4P4 OR51F2 OR51G2 OR52E8 OR56A3 OR5D18 OR5L1 OR5M9 OR6M1 OR7D2 OR8H3 OSBP2 OSBPL5 OTOL1 OTUD7A OTUD7B OXGR1 OXSM P2RX7 P4HB PABPC1L PAF1 PAN2 PCDH10 PCDH15 PCDH17 PCDHA12 PCDHB15 PCDHB2 PCDHGA11 PCDHGA3 PCDHGB4 PCDHGB7 PCSK5 PDE11A PDE1A PDE4D PDE4DIP PDGFD PEG10 PFKFB4 PGBD5 PHF20 PHLDA1 PHRF1 PHYH PID1 PIGU PIK3R5 PINX1 PIP4P2 PITPNM2 PIWIL2 PKHD1L1 PKMYT1 PLA2G2D PLAU PLCB3 PLCB4 PLCXD3 PLEC PLEKHH1 PLEKHH3 PLEKHM1 PLK4 PLSCR2 PLXNB1 PLXND1 PM20D2 PMEPA1 PNRC1 POC5 POLE POLM POP1 POU4F2 PPFIA1 PPFIA2 PPFIA3 PPM1M PPP1R12C PPP1R26 PPP1R3B PRAM1 PRB3 PRDM10 PRDM11 PRDM8 PREX2 PRICKLE1 PRKAG3 PRKAR2B PRKCZ PRKDC PRLR PROSER1 PRR11 PRR14L PRR15 PRR29 PRR32 PRUNE2 PSD3 PSG5 PSMC3 PTCHD3 PTN PTPN14 PTPN23 PTPRD PTPRK PTPRQ RAB27B RAD54B RAD9B RANBP10 RANBP2 RAPGEF2 RASA1 RASA2 RASAL1 RBM6 RBMS2 RCE1 RELN RET RFC4 RFNG RFX4 RFX7 RHPN1 RIPK4 RNF10 RNF133 RNF19A RNF6 ROBO3 RPAP1 RPAP2 RPL8 RPS6KA2 RPS6KB1 RREB1 RRP12 RSPH10B RTN4IP1 RUNX1 RUSC1 RYR1 RYR2 RYR3 SACS SAMD4A SAMD7 SAMD8 SAMD9 SARDH SART1 SASS6 SCARA3 SCMH1 SCN11A SCUBE1 SDC2 SDK2 SDS SEC23B SEMA4C SEMA5A SEMA6A SENP1 SETBP1 SEZ6L SGF29 SHARPIN SHROOM2 SI SIX3 SKOR2 SLC10A2 SLC13A2 SLC15A1 SLC15A2 SLC17A6 SLC17A8 SLC18A3 SLC19A3 SLC22A14 SLC22A25 SLC24A5 SLC25A34 SLC25A53 SLC30A1 SLC30A5 SLC35F1 SLC39A7 SLC4A2 SLC4A7 SLC52A3 SLCO1B3 SLCO4A1 SLPI SMAD7 SMCO2 SMTN SND1 SNRNP70 SNX22 SNX3 SNX6 SORCS3 SOX10 SOX9 SPAG5 SPAG8 SPARCL1 SPEN SPOCK2 SPP2 SPTA1 SPTBN4 SRGAP1 SRSF9 ST6GALNAC3 STAB2 STAC STON1-GTF2A1L STXBP1 STXBP6 SUPT6H SYBU SYNE2 SYNGAP1 SYTL1 SZT2 TAF1C TBC1D10C TBC1D15 TBC1D4 TCAP TCP11L2 TDO2 TEAD2 TENT5D TET1 TET2 TFAP2A TGFBR1 THBS1 THSD7B TIGD4 TIMD4 TINAG TJP1 TMCO1 TMEM132A TMEM212 TMEM67 TNC TNFRSF6B TNIP1 TNR TNRC6C TOGARAM2 TP53 TP73 TPD52 TPH1 TPRN TPSG1 TRAP1 TRAPPC10 TRDMT1 TRIB2 TRIM50 TRIM62 TRIM72 TRPA1 TRPM7 TSC2 TSHZ3 TTC17 TTI2 UBE2J1 UBE3B UGDH UNC13C UNC5C UNC93B1 UPK3B USF1 USH2A USP15 USP19 USP28 USP4 USP44 USP9X UTP11 VCL VMA22 VMP1 VPS13A VPS13B VPS33B VPS72 VWA5B1 VWCE VWF WDFY3 WDR13 WDR17 WDR5B WDR64 WDR75 WIPI1 WTIP XIRP2 XKR6 XPNPEP1 YTHDF1 ZBTB16 ZBTB20 ZBTB41 ZBTB45 ZC3H12D ZCCHC4 ZCCHC8 ZEB1 ZFHX3 ZFPM2 ZIM2 ZMIZ2 ZNF112 ZNF117 ZNF121 ZNF140 ZNF197 ZNF208 ZNF253 ZNF280A ZNF324 ZNF394 ZNF410 ZNF44 ZNF45 ZNF469 ZNF483 ZNF493 ZNF536 ZNF574 ZNF578 ZNF626 ZNF630 ZNF677 ZNF692 ZNF7 ZNF707 ZNF716 ZNF750 ZNF783 ZNF804B ZNF827 ZNF831 ZNF91 ZNF99 ZNHIT2

Column: MOL2-19-3769-s001.xlsx-Table_S8-SYMBOL
Genes (20): ABCA2 AXDND1 CDKN2A DENND2C ETFA FAT1 H6PD HHIPL1 LAPTM4B MFAP5 MT-CO1 MT-CYB MT-ND3 MT-ND4 MT-ND5 NOTCH1 OR13C4 PACSIN2 PPARD TBC1D23
